Gene lists read by software from the paper's tables and supplementary files (Rummagene). Names were converted to human gene symbols, whatever the organism studied; row order is not kept.

Genes (17): MMP16, MMP17, MMP2, MMP15, MMP23B, MMP8, MMP24, MMP13, MMP9, MMP14, MMP12, MMP28, MMP3, MMP10, MMP7, MMP27, MMP20
Column: 13058_2015_Article_545.nxml--Unnamed_0
Caption: ratios using a Nanodrop system (Thermo Fisher Scientific, Frederick, MD, USA). Reverse transcription of **1**  Mmp and Timp primers and probe sequencesTimp 1Timp 2Timp 3Timp 4ColAColBMMP-2MMP-3MMP-7MMP-8MMP-9MMP-10MMP-11MMP-12MMP-13MMP-14MMP-15MMP-16MMP-17MMP-19MMP-20MMP-21MMP-23MMP-24MMP-25MMP-27MMP-28

Paper: PMC4380014
